Paper: PMC4496198
Gene lists read by software from the paper's tables and supplementary files (Rummagene). Names were converted to human gene symbols, whatever the organism studied; row order is not kept.

Column: oncotarget-06-9002-s001.pdf-4-DFFA
Caption: by MLN4924+CQ is modest in HepG2 and Huh7 cells compared with MLN4924 treatment alone (**Suppl. Figure 1A**)
Genes (33): AIFM1, AKT1, APAF1, BCL2, BCL2L1, BIRC2, BIRC3, BIRC5, CASP1, CASP10, CASP2, CASP3, CASP4, CASP5, CASP6, CASP7, CASP9, CD27, CD40LG, CD70, CIDEA, CIDEB, DAPK1, FADD, GADD45A, IGF1R, NFKB1, RIPK2, TNF, TNFRSF10A, TNFRSF10B, TP53, XIAP

Column: oncotarget-06-9002-s001.pdf-5-CASP8
Caption: by MLN4924+CQ is modest in HepG2 and Huh7 cells compared with MLN4924 treatment alone (**Suppl. Figure 1A**)
Genes (35): ABL1, BAG1, BAG3, BCL10, BCL2A1, BCL2L10, BCL2L2, BFAR, BIRC6, BNIP2, BNIP3, BNIP3L, BRAF, CASP14, CD40, CFLAR, CRADD, CYCS, DIABLO, FAS, FASLG, IL10, LTA, LTBR, MCL1, NAIP, NOD1, NOL3, PYCARD, STAT3, TNFRSF11B, TNFRSF1A, TNFRSF1B, TNFRSF21, TP73

Column: oncotarget-06-9002-s001.pdf-6-F11
Caption: by MLN4924+CQ is modest in HepG2 and Huh7 cells compared with MLN4924 treatment alone (**Suppl. Figure 1A**)
Genes (9): BAG6, C6orf47, CLIC1, F12, GPANK1, MSH5, PRB3, RLN2, WHR1

Column: oncotarget-06-9002-s001.pdf-6-TNFRSF25
Caption: by MLN4924+CQ is modest in HepG2 and Huh7 cells compared with MLN4924 treatment alone (**Suppl. Figure 1A**)
Genes (14): BAD, BAX, BCL2L11, BID, BIRC7, PMAIP1, STAT1, TNFRSF9, TNFSF10, TNFSF8, TP53BP2, TRADD, TRAF2, TRAF3
